Gene lists read by software from the paper's tables and supplementary files (Rummagene). Names were converted to human gene symbols, whatever the organism studied; row order is not kept.

Genes (8): BAX, BNIP3, BNIP3L, GAPDH, MFN1, NDUFB10, OPA1, PINK1
Column: 41598_2025_Article_95637.nxml-Table_4-Primary_antibodies

Paper: PMC11972341
